Paper: PMC3969577
Source: Rummagene, which extracts columns of genes from supplementary tables. Genes are given as human symbols even where the study used another organism, and not in the table's order.

Column: main.nxml--Closest_gene
Caption: of the random effect was greater than 10−4. Findings did not reach genome-wide significance. **Table II**  Results of the GWIS on childhood tobacco smoke exposure and childhood-onset asthmaPfS100A7L2—CTD-2230D16.1MAGI1KCNAB1IRF2MTRRLYRM4PACRGGRB10MTAPOR11G2C15orf41ZP2PLIN5PSMF1PRKX
Genes (14): CDIN1 GRB10 IRF2 KCNAB1 LYRM4 MAGI1 MTAP MTRR OR11G2 PACRG PLIN5 PRKX PSMF1 ZP2
